Source: Rummagene, which extracts columns of genes from supplementary tables. Genes are given as human symbols even where the study used another organism, and not in the table's order.

Genes (242): A2M, AAAS, AARS1, ACADVL, ACTR1B, AHNAK, ANKRD52, ANXA11, AP1B1, APEH, BCAT2, BCL2L1, BMP6, BRMS1, C1S, CABIN1, CACNB1, CAD, CALM3, CAPG, CAPN1, CARS1, CD22, CDC42EP4, CDK4, CENPT, CFAP69, CFL1, CIC, CIITA, CKB, CLASRP, CMKLR1, CNDP2, CNTNAP1, COX8A, CPSF4, CRYL1, CSTB, CUL9, CXXC1, CYC1, DAPK1, DCPS, DDB2, DDT, DDX23, DDX39A, DHFR, DHRS4, DNM2, DPP9, DRAP1, DUS1L, EBP, ECHDC3, EGLN2, EIF3I, ENTPD6, ERAL1, ERAP2, ESYT1, ETHE1, FADS2, FAM3C, FAM43A, FASTKD4, FBL, FDPS, FHOD1, FIBP, FLYWCH1, FTSJ3, GALE, GFUS, GIT1, GPX1, GTPBP2, HAX1, HECTD3, HELZ2, HINT2, HMG20B, HMGA1, HOXB9, HUWE1, ID2, IDH3B, IER2, IFFO1, IL1R1, IL6, ILK, IMP4, INSIG2, ITGB8, ITPA, ITPR3, KCNMA1, KIFC2, KLF5, KMT2D, KRI1, LARP6, LMNA, LONP1, LRCH4, LRP8, LSAMP, LSM4, MAD2L2, MAP3K14, MAP4K2, MAP7D1, MAPKBP1, MICAL1, MICALL1, MRPL12, MRPL38, MRPS12, MRPS34, MSC, MTMR14, MVK, MYO18A, MYO9B, NAA10, NAXE, NBEAL2, NDUFAF3, NDUFB8, NELFB, NEURL4, NEXN, NLE1, NLRC5, NOP10, NPRL2, NRG2, OSBPL7, P2RX7, P4HA1, PARVB, PCLAF, PCSK7, PCYT2, PDAP1, PEG10, PFN1, PIM3, PKN1, PLEKHJ1, PLP2, PMVK, POLD2, POLDIP2, PPP1CA, PPP1R15A, PRELID1, PRKCD, PRMT1, PRPF19, PSMB3, PSMB6, PSMD3, PSMD4, PSMD8, PSMG3, PTGES2, PTGS2, PTMS, PTPA, PTPN18, QPRT, RAD54L2, RBM10, RELT, RHBDF2, RHOC, RNF181, RPS10, RPS17, RPS19BP1, RPS2, RPSA2, S100A4, S100A6, SART1, SEMA7A, SFXN3, SH3BGRL3, SH3GLB2, SHKBP1, SIGMAR1, SLC25A1, SLC25A39, SLC3A2, SLC4A2, SNX8, SPINT2, SPRY1, SREBF1, STK10, STK25, STK40, STS, STUB1, STX10, STXBP2, TAF10, TAGLN2, TARS2, TCIRG1, TENM2, TGM2, THEMIS2, THOP1, TIPE1, TKT, TMEM120A, TMEM256, TMSB10, TOP1MT, TRAP1, TRIM28, TRIR, TRPV2, TSC22D4, TSHZ2, TSPAN11, TSPAN17, TUFM, TYK2, UAP1L1, UBR4, UBXN11, UQCRC1, USP5, VAT1, VPS16, WDR54, YARS1
Column: 13578_2022_754_MOESM7_ESM.xlsx-common_RNA-Seq_tissues-Unnamed_17

Genes (79): ABTB3, ACP6, ALPK2, APOBEC3C, APOD, AXL, BICC1, C3, CCDC122, CCDC170, CCN4, CD302, CD36, CEMIP, COL14A1, CXCL3, CYBRD1, DDX39B, DKK2, DLX1, DPT, DUSP4, EGFL6, ENPP2, F2RL1, FERMT1, FGF1, FKBP5, FLI1, FMN1, FMOD, GALNT5, GRB14, GREM1, H1-0, HAUS4, HBP1, HOXC10, IFI27, IFI44, IGSF10, KLF9, LACC1, LOX, MKX, MME, MMRN2, MYH15, OAS3, PDE7B, PDZD2, PITX2, POSTN, PRDM1, PRKCH, PTGS1, RNF213, SCG5, SERPINB9, SLC1A3, SLC29A1, SMIM43, SORL1, SPON1, STAT1, STEAP2, SULF1, SVEP1, SWAP70, SYNE2, TEC, THBD, THBS1, TJP2, TMEM35B, TRIM14, TRIM25, VAT1L, ZNF185
Column: 13578_2022_754_MOESM7_ESM.xlsx-common_RNA-Seq_tissues-Unnamed_23

Genes (26): ABHD12, AP4B1, CACNA1A, CAPN1, CLPP, CSTB, CYP2U1, CYP7B1, DNMT1, GSS, INPP5E, ITM2B, KIF7, LMNB2, MSTO1, NDUFS7, NOP56, PNKP, POLR3A, PPP2R2B, RUBCN, SLC1A3, STUB1, UBA5, UCHL1, ZFYVE26
Column: 13578_2022_754_MOESM6_ESM.xlsx-HCA_HSP_genes-FCLs_RNA-Seq_ataxia_genes
Caption: iPSC-derived neurons of SA patients, 27 in FCLs and 22 in LCLs (Additional file **6**)  Additional file 6. HCA and HSP genes. The file contains HCA and HSP genes found differentially expressed in each of the three cell lines analyzed (LCLs, FCLs, iPSC-derived neurons)

Genes (21): AMPD2, CAPN1, CSTB, EEF2, GBA2, GLB1, HEXA, KCNC3, KDM5C, KIF1C, PLD3, PNKD, POLG, PSAP, RNASEH2B, SCYL1, SLC9A1, STUB1, TYMP, VCP, ZFYVE27
Column: 13578_2022_754_MOESM6_ESM.xlsx-HCA_HSP_genes-LCLs_RNA-Seq_ataxia_genes

Genes (8): ANO10, ATP8A2, FA2H, IFIH1, KCNA2, OPHN1, PHYH, SLC1A3
Column: 13578_2022_754_MOESM6_ESM.xlsx-HCA_HSP_genes-Neurons_RNA-Seq_ataxia_genes

Genes (15): AMOT, BHLHE41, BST2, CD44, DGKG, HDAC9, MET, NOTCH2, PIK3AP1, PTGER2, RGMB, SERPINB1, SLC7A7, STAG3, STAT5A
Column: 13578_2022_754_MOESM9_ESM.xlsx-neurons_LCLs_1_2-Unnamed_5
Caption: For the iPSC-derived neurons and FCLs pair, the most enriched pathway based on KEGG 201**9**  Additional file 9. Enrichment analysis of the common DEGs between cell lines. The file contains the pathways that resulted from the enrichment analyses of the common DEGs between each pair of cell lines

Genes (20): AMOT, BHLHE41, BST2, CD44, CD9, CEACAM1, DGKG, EPHB1, HDAC9, MET, NET1, NOTCH2, PIK3AP1, PTGER2, RGMB, RGS6, SLC35D2, SLC7A7, STAG3, STAT5A
Column: 13578_2022_754_MOESM9_ESM.xlsx-neurons_LCLs_1_2-Unnamed_12

Genes (25): APOBEC3C, C3, CD36, CXCL3, DDX39B, DKK2, ENPP2, F2RL1, FGF1, FKBP5, FLI1, GALNT5, MME, PDE7B, PRKCH, PTGS1, SERPINB9, SLC1A3, SLC29A1, STAT1, TEC, THBD, THBS1, TJP2, TRIM25
Column: 13578_2022_754_MOESM9_ESM.xlsx-neurons_FCLs_1_2-Genes

Paper: PMC8917697 (part 3 of 3)
